Gene lists read by software from the paper's tables and supplementary files (Rummagene). Names were converted to human gene symbols, whatever the organism studied; row order is not kept.

Genes (141): ACE2, ADA, ADM, AGRP, ALCAM, AMBP, ARTN, AXIN1, AXL, AZU1, BDNF, CA5A, CCL11, CCL15, CCL16, CCL17, CCL19, CCL20, CCL22, CCL23, CCL24, CCL25, CCL28, CCL3, CCL4, CD163, CD244, CD4, CD40, CD5, CD6, CD84, CD93, CDCP1, CDH5, CEACAM8, CHI3L1, CHIT1, CNTN1, COL1A1, CPA1, CPB1, CST5, CSTB, CTRC, CTSD, CTSL, CTSZ, CX3CL1, CXCL10, CXCL11, CXCL16, CXCL5, CXCL6, CXCL9, DCN, DECR1, DNER, EGFR, EPHB4, FABP2, FABP4, FAS, GDNF, GLO1, GRN, HAO1, HGF, HSPG2, IDUA, IKBKG, IL16, IL27, IL36R, ITGB1BP2, ITGB2, KLK6, LEP, LIF, LPL, LTA, LTBR, MARCO, MB, MEPE, MERTK, MPO, NPPB, NRTN, OSM, PAPPA, PCSK9, PGLYRP1, PI3, PON3, PRELP, PRSS27, PRSS8, PRTN3, PTX3, RARRES2, REN, RETN, SCGB3A2, SELE, SELP, SERPINA12, SIRT2, SLAMF1, SLAMF7, SOD2, SORT1, SPON1, SPON2, SPP1, SRC, STK4, SULT1A1, TEK, TF, TFF3, TFPI, TGM2, THBS2, THPO, TIMP4, TNF, TNFRSF10A, TNFRSF10C, TNFRSF11A, TNFRSF13B, TNFRSF14, TNFRSF9, TNFSF10, TNFSF11, TNFSF12, TNFSF13B, TNFSF14, TSLP, VSIG2, XCL1
Column: mmc1.docx-7-Unnamed_0; mmc1.docx-8-Unnamed_0
Caption: immunoassay panels (Proseek Multiplex CVD II, CVD III, Inflammation; Olink Bioscience; listed in the **Supplemental Appendix**)  Supplemental Data

Paper: PMC9168440
